Source: Rummagene, which extracts columns of genes from supplementary tables. Genes are given as human symbols even where the study used another organism, and not in the table's order.

Genes (401): PAK3, RUNX1, CHD8, BLM, BTK, SMC1A, PTPN6, BIRC3, PDGFRB, TRAF2, PLCG1, ANKRD11, AKT3, WT1, MTAP, CREBBP, TENT5C, ECT2L, BTG1, PDCD11, RHOA, TBL1XR1, NSD2, BCL7A, MYB, SGK1, MAP2K2, CEBPA, MITF, IKBKE, PIM2, NFKB2, GRHPR, IDH2, TP73, GNAS, KRAS, PLCG2, NOTCH1, CDK4, ARID1B, ERBB4, CDK6, CD22, CDKN2C, SMARCB1, PRDM1, MYD88, PIK3CG, PRKCB, GNA13, PDCD1, KCNH8, CDK12, SPIB, H1-3, FBXW7, PTCH1, AKT2, ERBB2, CDK8, CUL4A, XBP1, CCR4, CTLA4, RAD51, TOX, PIK3R2, CARD11, H3C2, SPEN, PCLO, BARD1, IGF1R, ARID2, PRKCQ, TSC2, STAT3, H2AC11, AXL, INPP5D, FANCA, CXCR4, RET, HDAC4, DDX41, HRAS, CSNK1A1, NFKBIA, IKZF3, TET2, WDR17, REL, TSC1, IRF4, CDKN1B, SOX11, JUN, INPP4B, GATA1, ITK, HDAC1, RARA, SUZ12, SOX2, NCOR2, PAX5, H1-2, TLX3, ROS1, BRD9, PALB2, ZNF217, MAPK1, NF1, LMCD1, PIK3CD, CCND1, DNMT3B, KDM5A, MSN, LRP1B, FGFR4, FLT3, TPMT, H1-4, MDM4, ERBB3, PARP1, FANCC, ASXL3, MAP2K1, TP53, PHF6, SRC, RICTOR, CD70, FANCL, BCL10, FOXO1, JAK2, GNA11, GADD45B, DDX3X, PTEN, CCND3, TCF3, MEF2B, FANCG, HNRNPA2B1, CD28, BRIP1, CACNA2D1, FAF1, CSNK2A1, PCBP1, SMAD2, KIT, AKT1, HNF1A, FGF14, STX11, UBE2A, ITPKB, ETS1, CTNNB1, MTOR, CIC, ID3, JAK3, AURKB, SMAD4, ABCB1, EBF1, FOXO3, CCND2, NTRK1, DUSP22, MAP3K14, CSNK2B, KDM6A, FBXO11, FGFR3, NOTCH2, HGF, DNMT1, SMC3, H2AC17, HDAC7, MAF, BCL11B, TCL1A, SRSF2, RFXAP, ABL2, BRCA2, GATA2, FGF3, BRCA1, ACTB, KLHL14, ATG5, CDC50A, MPL, SYK, FGF4, DUSP2, PIM1, STXBP2, STAT5A, FAT3, MGAM, CD79B, NPM1, TNFRSF11A, CALR, MAP3K1, MPEG1, IKZF1, CRLF2, TNFAIP3, CUL4B, TET1, INTS8, CD36, AXIN1, ZP4, MLH1, PTPRD, TERT, PIK3R1, ATP10B, IRF8, ARID1A, DAXX, TYW2, TAF1, ATR, CSF3R, APC, BRD4, SOCS1, RGS7, FGFR1, TP63, MAFB, RPTOR, MYCL, RB1, H2AC6, ETV6, NTRK2, PMS2, POT1, IGH, CTCF, FGFR2, TNFRSF17, MYH9, B2M, EPHA3, PDGFRA, TRAF5, IRS2, STAT6, CRKL, CD58, NTRK3, CSF1R, BCL2, ABL1, GNAQ, ECSIT, S1PR2, TRRAP, DNMT3A, CIITA, SMO, EIF4A1, MECOM, OSBPL10, FLT4, FOXC1, NT5C2, SMARCA4, FLT1, WWOX, XPO1, SETD1B, ALK, PPP2R1A, PTPN2, MYC, MSH3, TSHR, BTG2, AURKA, DTX1, BCORL1, MSH2, TRAF3, MCL1, FRS2, CD79A, CDC73, MAP3K6, ZEB1, BRAF, MET, LRRK2, RUNX1T1, MEF2C, SETBP1, CKS1B, BUB1, H2BC12, MAP2K4, DDR2, CCR7, U2AF1, CXCR5, RELN, ATRX, STAT5B, FANCD2, CBL, IRF2BP2, FAS, VAV1, STK11, IKZF2, CUX1, KDR, ATM, GPR183, PIK3CA, BCL6, MSH6, PRKG1, EGFR, SF3B1, H2AC16, CHEK2, PTPN11, CHEK1, GATA3, SPOP, BCR, RAF1, PRKDC, SH2D1A, TNFRSF14, GRIN2A, ALOX12B, CDKN2A, MAP3K7, AR, BCOR, FGF19, IL7R, MDM2, IDH1, XIAP, NRAS, EPHA7, CHD3, MALT1, EP300, CRBN, PDK1, SOX10, MGA, CHPF2, CHD2, KLHL6, RAD50, MYCN, DIS3, CDKN2B, IRF1, INHBA, SH2B3, P2RY8, EZH2, SETD2, H2BC11, KDM4C, TGFBR2, JAK1, EPHA5, MUTYH, ZAP70, FOXP1, SOCS2, STK10, CCT6B, FYN, MEN1, ASXL1, MED12, FANCE
Column: 41408_2026_1570_MOESM1_ESM.docx-0-Gene_symbol

Paper: PMC13683330
